Paper: PMC8377014
Source: Rummagene, which extracts columns of genes from supplementary tables. Genes are given as human symbols even where the study used another organism, and not in the table's order.

Column: mmc8.xlsx-Supplementary_Table_8-Unnamed_1
Caption: Supplementary Table S8
Genes (559): ABRACL, ACAD8, ACADS, ACADSB, ACAT1, ACO2, ACOT1, ACOT13, ACOT7, ACSF2, ACSL4, ACSS1, ADA, ADAR, ADH1B, ADH1C, ADIRF, AEBP1, AGPS, AHCYL2, AHSA1, AIF1, AIFM1, AK3, AKR1B10, AKR1C3, AKR7A3, ALAD, ALCAM, ALDH1A1, ALDH1A3, ALDH1L2, ALDH3A1, ALDH4A1, ALDH5A1, ALDH6A1, ALDOB, ALOX15, ALOX5AP, ANP32E, ANPEP, ANXA10, AOC3, APMAP, APOBR, APOC1, APOE, APOO, APOOL, AQP1, ARGLU1, ARPC1A, ASAH1, ASS1, ATP1B3, ATP4A, ATP4B, ATP5F1B, ATP5PB, ATP5PF, ATP5PO, ATP6V1C1, AUH, AZU1, BASP1, BAX, BCAT2, BCKDHA, BCKDHB, BDH1, BDH2, BGN, BID, BPI, BPIFB1, BST1, BST2, C1QA, C1QB, C1QC, C1R, C1S, C4BPA, C4BPB, C5, C6, C7, C8B, C8G, C9, CA2, CA9, CACYBP, CAD, CAMP, CAPN9, CAPRIN1, CARM1, CBX3, CD44, CD55, CD82, CDK1, CEACAM5, CELF1, CERS2, CHD4, CHGA, CHID1, CHORDC1, CKB, CKMT2, CLDN3, CLIC6, CNN2, CNN3, COL12A1, COL18A1, COL4A1, COL4A2, COLGALT1, COQ9, COX17, COX4I1, COX5A, COX6A1, COX6B1, COX6C, COX7A2, COX7A2L, COX7C, COXFA4, CPPED1, CPT2, CPVL, CRAT, CSE1L, CSRP2, CTH, CTNNA1, CTSA, CTSB, CTSC, CTSD, CTSE, CTSG, CTSH, CTSS, CTSZ, CYB5R1, CYBA, CYBB, CYP3A5, CYRIB, DBT, DCTPP1, DCXR, DDX18, DDX21, DDX39A, DDX5, DHRS11, DLAT, DMBT1, DNAJC9, EBNA1BP2, ECHDC1, ECHDC3, ECI2, EFEMP1, ELANE, ENTPD5, EPCAM, EPX, ETFB, ETFDH, F13A1, F9, FABP1, FABP3, FABP4, FAHD2A, FAM162A, FAM3B, FBLIM1, FBLN1, FBLN2, FBLN5, FBP1, FBP2, FCER1G, FCGR3A, FDFT1, FEN1, FGA, FGB, FGG, FGL2, FHL2, FKBP10, FKBP11, FKBP9, FMOD, FN1, FOLR2, FSCN1, FTH1, FTL, FUBP3, FXR1, GALE, GALNT2, GATD3, GBP1, GGCT, GGH, GHRL, GKN1, GKN2, GLA, GLB1, GLS, GLUL, GM2A, GMPS, GNG5, GNG7, GNS, GOT1, GPD1L, GPNMB, GPRC5A, GPT2, GSTA1, GSTM2, GSTZ1, H1-0, H1-10, HADH, HADHB, HAT1, HDDC3, HEXA, HEXB, HGS, HIBADH, HINT2, HK3, HMGA1, HMGB2, HMGB3, HMOX1, HPGD, HSD17B2, HSP90AB1, HSPB6, HSPBP1, HSPH1, HVCN1, ICAM1, IDH2, IFI30, IFI35, IFITM1, IFITM3, IGFBP7, IKBIP, IMPDH2, IPO7, IPO9, IQGAP2, ISG15, ITGA2, ITGAM, ITGAV, ITGB2, KCTD14, KLC1, KRT20, KRT6A, KRT7, KRT80, LACTB2, LAMB1, LAMP1, LBP, LBR, LCN2, LDHD, LGALS3BP, LHPP, LIPA, LIPF, LMCD1, LRPAP1, LSP1, LTBP1, LTBP2, LTF, LUC7L3, LXN, LYN, MACROH2A2, MAGOH, MAOA, MAOB, MARCKSL1, MBNL1, MCCC1, MCEE, MCM2, MCM3, MCM4, MCM6, MCM7, MDH1, ME1, MFAP2, MFGE8, MLPH, MLYCD, MMP8, MMP9, MPC2, MPO, MSH2, MTARC2, MTX2, MUC13, MUC2, MUC5AC, MUC6, MX1, MYH10, MYO1B, MYOF, NAA10, NAA15, NAA50, NAMPT, NASP, NAT10, NCBP1, NCF1, NCF2, NCSTN, NDUFA10, NDUFA11, NDUFA12, NDUFA2, NDUFA3, NDUFA6, NDUFA7, NDUFA9, NDUFAB1, NDUFB10, NDUFB4, NDUFB7, NDUFB8, NDUFB9, NDUFS1, NDUFS4, NDUFS5, NDUFS7, NDUFS8, NDUFV1, NDUFV2, NES, NID2, NMI, NNMT, NNT, NOLC1, NPC2, NQO1, NSUN2, NUP62, NUP93, OAS2, OAS3, OGDH, OLFM4, OLFML1, OXCT1, P4HA1, PBLD, PCCA, PCCB, PCNA, PCOLCE, PDCL3, PDHB, PDHX, PDIA2, PDIA5, PDK1, PDLIM3, PDLIM4, PECAM1, PFDN2, PFDN5, PFDN6, PGAM5, PGC, PGLYRP1, PGM2L1, PLBD1, PLG, PLOD1, PLOD3, PLSCR1, PML, POLR2E, PON1, PPIC, PPID, PPIH, PPP1R8, PPP4C, PPT1, PRKAR2B, PRKDC, PRMT1, PROS1, PRPF38A, PRPF8, PRTN3, PSME3, PTER, PTGES, PTGR1, PTMA, PTMS, PTTG1IP, PYCARD, PYGL, RAB27B, RAB31, RAB32, RBM17, RCC1, RCC2, RCN2, RCN3, RENBP, RNASE1, RNASE2, RNASE3, RNF213, RPL23, RPL27, RPL30, RPL31, RPL36, RPL7A, RPL9, RPS15, RPS16, RPS18, RPS20, RPS27L, RSL1D1, S100A11, S100A12, S100A8, S100A9, SCIN, SDCBP, SDHA, SDHD, SELENBP1, SERPINB5, SERPINH1, SFXN3, SGPL1, SHANK2, SIAE, SLC16A3, SLC1A5, SLC25A4, SLC2A1, SLC4A2, SLC5A5, SLC9A1, SMARCA5, SMIM20, SNRPC, SNTB1, SNX12, SNX3, SOD2, SORBS2, SPARC, SQSTM1, SRSF3, SRSF6, SSRP1, STARD10, STAT1, STAT2, STAT3, STING1, STMN1, STOM, SUCLG1, SUCLG2, SUGT1, SULT1B1, SULT1C2, SUPT16H, TAP1, TAP2, TBXAS1, TCIRG1, TESC, TFF1, TFF2, TFRC, TGFBI, THBS1, THY1, TIAL1, TIMP1, TIPRL, TK2, TMEM165, TMEM176B, TMSB10, TMT1A, TNC, TNXB, TOMM40, TOMM5, TOP1, TP53I11, TPM4, TRA2B, TRIM28, TRIP6, TUBB3, TXNRD2, TYMP, U2SURP, UBE2I, UBE2L6, UQCRQ, VCAN, VILL, VMA21, VSIG1, VSIG2, VTN, VWA1, WARS1, WDR12, WDR5, XPOT, ZMPSTE24, ZYX
